Source: Rummagene, which extracts columns of genes from supplementary tables. Genes are given as human symbols even where the study used another organism, and not in the table's order.

Genes (87): ISL1, LAMA1, LEFTY1, NPPA, SST, DDX4, RUNX2, ACTC1, GABRB3, IAPP, SOX2, LIN28A, INS, BRIX1, SERPINA1, UTF1, ZFP42, IFITM2, GRB7, NR5A2, NR6A1, IL6ST, HBZ, LEFTY2, TERT, COMMD3, SYP, MNX1, MYOD1, LAMB1, GATA4, HBB, CRIPTO, COL2A1, SFRP2, AFP, SYCP3, PAX6, CDH5, COL1A1, PTF1A, SEMA3A, PECAM1, GAL, FLT1, NEUROD1, PDX1, GCG, GATA6, PTEN, MYF5, KIT, CD34, FOXD3, PAX4, PODXL, GFAP, GDF3, KRT1, GCM1, TBXT, EEF1A1, SOX17, NES, NODAL, DES, TFCP2L1, EOMES, FN1, TAT, FOXA2, DNMT3B, CD9, OLIG2, REST, IFITM1, LIFR, CRABP2, TH, RAF1, WT1, FGF4, POU5F1, NOG, GBX2, CTNNB1, LAMC1
Column: pone.0035325.s014.xls-Sheet1-DataAssist_Software_v2_0
Caption: the average Ct of three selected endogenous control genes (18 S, beta-actin and GAPD-H; **Table S10**)  Delta Ct Values.(XLS)  Click here for additional data file

Paper: PMC3380026
